Source: Rummagene, which extracts columns of genes from supplementary tables. Genes are given as human symbols even where the study used another organism, and not in the table's order.

Genes (12): BAG2, BCAT2, CAST, CLDN7, EZR, HMGA1, HMGB2, IGF2BP3, MDK, PELP1, SET, STON2
Column: v1.xml-Table_1-Proteins_overexpressed_in_HNSCC_cell_lines

Paper: PMC4528963
